Paper: PMC7349270
Gene lists read by software from the paper's tables and supplementary files (Rummagene). Names were converted to human gene symbols, whatever the organism studied; row order is not kept.

Column: cells-09-01374.nxml--Primers
Caption: to the manufacturer’s protocol. The primer sequences used in this study are listed in **Table 1**  List and sequence of mouse primers used for RT-PCR analysisβ-actinGFAPMAGMAP2MBPnestinNFPLPSox2Tuj1
Genes (6): GFAP MAG MAP2 MBP NES NFASC
